Paper: PMC12284105
Gene lists read by software from the paper's tables and supplementary files (Rummagene). Names were converted to human gene symbols, whatever the organism studied; row order is not kept.

Column: 41467_2025_61937_MOESM4_ESM.xlsx-DFCI_MM_n_86-Gene
Genes (5): BRAF, CCND1, NRAS, PTEN, TP53

Column: 41467_2025_61937_MOESM7_ESM.xlsx-Fig_4_Tab_3_MM_Genetics-Unnamed_1
Genes (29): APC, ARID1B, ATM, ATRX, BRAF, CCND1, CCNE1, CDK4, CDK6, CDKN2A, CTNNB1, FGFR1, KDR, KIT, KRAS, MDM2, MITF, NF1, NF2, NOTCH1, NOTCH2, NRAS, PDGFRA, PIK3CA, POLE, PTEN, SF3B1, TERT, TP53
